Paper: PMC9174549
Source: Rummagene, which extracts columns of genes from supplementary tables. Genes are given as human symbols even where the study used another organism, and not in the table's order.

Column: DataSheet1.docx-0-Primer
Caption: Click here for additional data file
Genes (11): BRD2, CS, DLAT, DLD, IDH2, MDH1, MDH2, NPPB, OGDH, PCK2, SUCLG1
